Paper: PMC4255630
Source: Rummagene, which extracts columns of genes from supplementary tables. Genes are given as human symbols even where the study used another organism, and not in the table's order.

Column: v1.xml-Table_1-Family
Genes (23): CRK, FRK, SH2D5, SRC, LCP2, NCK1, SUPT6H, SHB, CISH, RIT2, RASA1, TNS1, CSK, VAV1, CBL, SOAT1, INPP5D, TEC, DAPP1, SH3BP2, GRB7, SHC1, SYK
